Gene lists read by software from the paper's tables and supplementary files (Rummagene). Names were converted to human gene symbols, whatever the organism studied; row order is not kept.

Genes (89): ABCA1 ABCG1 ACAA2 ACTB AKR1D1 ANGPTL3 ANKRA2 APOA1 APOA2 APOA4 APOB APOC3 APOD APOE APOF APOL1 APOL2 APOL5 B2M CDH13 CEL CELA3A CELA3B CETP CNBP COLEC12 CXCL16 CYB5R3 CYP11A1 CYP39A1 CYP46A1 CYP51A1 CYP7A1 CYP7B1 DHCR24 DHCR7 FDFT1 FDPS GAPDH HDLBP HMGCR HMGCS1 HMGCS2 HPRT1 IDI1 IDI2 IL4 INSIG1 INSIG2 LCAT LDLR LDLRAP1 LEP LIPE LRP10 LRP12 LRP1B LRP6 LRPAP1 MBTPS1 MVD MVK NPC1L1 NR0B2 NR1H4 NSDHL OLR1 OSBPL1A OSBPL5 PCSK9 PMVK PPARD PRKAA1 PRKAA2 PRKAG2 RPLP0 SCAP SCARF1 SNX17 SOAT1 SORL1 SREBF1 SREBF2 STAB1 STAB2 STARD3 TM7SF2 TRERF1 VLDLR
Column: 1476-511X-13-118-S3.xlsx-Fold_Change-Unnamed_1
Caption: for siRNA-transfected cells. All results of PCR profiler array are provided in Additional file **3**  Additional file 3: Table S3RT2 Profiler PCR Array: Lipoprotein signaling and cholesterol metabolism. Regulated gene expression of human dermal fibroblasts of PXE patients and healthy controls (PXE/ controls) and siRNA transfected cells (siABC6/ siNK) cultivated without FCS for 24 h  Click here for file

Genes (19): ABCG1 ANGPTL3 APOD APOE APOF APOL1 APOL5 CEL CXCL16 CYP39A1 CYP46A1 HDLBP LRP1B NPC1L1 OLR1 PCSK9 SORL1 TM7SF2 TRERF1
Column: 1476-511X-13-118.nxml--Gene
Caption: between PXE fibroblasts and healthy controls grown in serum-free media for 24 h. Table **1**  RT 2 profiler PCR array, lipoprotein signaling and cholesterol metabolismFold change aABCG1ANGPTL3APODAPOEAPOFAPOL1APOL5CELCXCL16CYP39A1CYP46A1HDLBPLRP1BNPC1L1OLR1PCSK9SORL1TM7SF2TRERF1

Paper: PMC4124508
